Gene lists read by software from the paper's tables and supplementary files (Rummagene). Names were converted to human gene symbols, whatever the organism studied; row order is not kept.

Genes (6): TET2, TET3, DNMT3B, DNMT1, TET1, DNMT3A
Column: pntd.0008080.s004.xlsx-Coeficient_pvalueEBi3C-Unnamed_0; pntd.0008080.s004.xlsx-Coeficient_pvalueWTC-Unnamed_0
Caption: positively with DNMT3A expression and miR31-3p also positively correlated with miR122-3p, as shown in **S1 Table**  Correlation matrix: Several parameters in the same infected mice are correlated among themselves.Spearman correlation, p < 0.05.(XLSX)  Click here for additional data file

Paper: PMC7053770
